Source: Rummagene, which extracts columns of genes from supplementary tables. Genes are given as human symbols even where the study used another organism, and not in the table's order.

Genes (81): ANKFY1 AP1B1 AP1G1 AP1G2 AP1M1 AP1M2 AP1S1 AP1S2 AP1S3 AP2A1 AP2A2 AP2B1 AP2M1 AP2S1 AP3B1 AP3B2 AP3D1 AP3M1 AP3M2 AP3S1 AP3S2 AP4B1 AP4E1 AP4M1 AP4S1 CHMP2A CHMP2B CHMP3 CHMP4A CHMP4B CHMP4C CHMP6 CLTA CLTB CLTC COPG1 COPG2 DNM2 DNM3 EEA1 F8A1 GOLGA2 GOLGA5 GOLGB1 MICAL1 MICAL2 MICAL3 PIK3C2B PIK3C3 PIK3R1 RABEP1 RBSN RUSC2 SAR1A SAR1B SEC13 SEC23A SEC23B SEC24A SEC24B SEC24C SEC24D SNAP23 SNAP29 STX10 STX11 STX12 STX16 STX2 STX3 STX4 STX5 STX6 STX7 STX8 USO1 VAMP3 VAMP4 VAMP5 VAMP7 VAMP8
Column: mbio.02183-20-st002.xlsx-Table_S2_siRNA_set_1-Unnamed_1; mbio.02183-20-st001.docx-0-Symbol; mbio.02183-20-st003.xlsx-Sheet1-Unnamed_1

Genes (7): AP4E1 CHMP4A CHMP4B CHMP4C COPG1 STX10 VAMP4
Column: mbio.02183-20-st004.docx-0-Target

Paper: PMC8262985
